Source: Rummagene, which extracts columns of genes from supplementary tables. Genes are given as human symbols even where the study used another organism, and not in the table's order.

Genes (309): GCK, CDKN1A, HNF1A, CXCL8, SPARC, CPT1B, SLC25A4, GSDMD, BDKRB1, CST3, DIRAS3, NPY, SLC33A1, CYP2J2, VEGFB, PRCP, APLN, EGFR, DPP4, PHB1, PRKN, GRK2, NLRP3, TRIM72, TRIM54, HDAC3, PRKD1, CMA1, CORIN, SLC9A1, CCDC47, SMAD7, NR3C2, SMS, SLC2A4, AIF1, RASGRF1, GJA1, TACR1, ENHO, NFE2L2, KDR, SPP1, GSN, ZBTB16, DGUOK, TXNIP, S1PR1, SLC11A2, ALDH2, CASQ2, IAPP, ST3GAL4, PPARD, CTH, HMGB1, SULT1E1, ACE, MICU1, ADRB2, MIF, NPR2, RAC1, BCL2, CCL2, IL6, SYK, TIMP4, PDE5A, PITX1, SMAD2, CCN2, ICAM1, STAT3, GPRC6A, IARS1, LIPE, IL33, PLG, TIMP2, TNF, LDLR, SCTR, KLF4, EPHB2, MAOA, AGTR2, CRP, VIP, CAV3, C1QTNF3, SCO2, KLKB1, MME, CEBPB, CNR1, SRI, UCN, LEPR, ATF3, MSC, EGLN3, ZGLP1, TRIM63, HIF1A, NOS2, NGF, SIRT1, KDM2B, IL10, SERPINA12, IL17A, CYCS, MAPK3, CCN1, SERPINE1, CADM1, DUSP1, ACOT1, HSPE1, NPS, FGF21, OSM, ACD, FKBP1B, RASA1, ATP2A2, PRKCA, PARP1, EDNRA, ADRB3, HSPD1, PTGS1, ALOX15, ENO3, MTDH, OXTR, REN, MTOR, SLC17A5, RXFP1, ROCK2, ANXA1, EPO, ATF6, BSCL2, TP53, SLC5A1, TRPA1, CASP1, TLR4, TRPC3, IGF1, HDAC4, ESR1, NOD2, GDF15, CTSD, LPL, BECN1, GLP1R, TTN, OGT, TFAM, RXFP3, LEP, NEB, PSME1, FABP4, PNPLA2, APOA1, ANGPT1, TNC, RBFOX2, CNR2, CD36, THBS1, MMP2, RYR2, TRPV1, PIK3CG, GCH1, AKT1, ANPEP, GPBAR1, ELN, DUSP5, DDAH2, NR1H4, NFATC3, APOL2, MAP3K5, SLC2A1, PRKCB, TSN, MDM2, BGLAP, SPIN1, CEACAM6, SETD2, CSF3, KLK1, ELMO1, GSK3B, ENO1, MED13, ATP6AP2, FGL2, APOE, XBP1, POSTN, OGA, PPP5C, CREBBP, PINK1, ABHD5, SOD2, NPPB, NRG1, CXCL10, AGTR1, PDC, SCT, VDAC1, TRIM55, LGALS3, FN1, XPR1, INS, PRDX3, EDN1, IGF2, AIM2, MMP9, NCF1, FGF19, GZMH, FASLG, NPPA, MEF2A, VEGFA, STK11, MALT1, IGF1R, CAT, CXCR4, IRS1, HMOX1, NUCLEOLIN, ESRRG, TLR3, NOX4, CASR, DGKZ, SIRT3, DCN, SRF, PPARGC1A, HSD11B1, EDN2, FOXO1, PAEP, DDIT4, DAPK2, CERS2, COL1A1, PTGS2, XIAP, CSE1L, S100A12, SOAT1, PPARA, CERS5, UTS2, FGF2, CAST, HSPB3, CPT2, FGF1, NOS3, VDR, NOD1, KCNH2, CELF1, TGFB3, MAPK9, ACE2, INSR, TGM2, MAPKAPK2, ANG, TLX2, MAT2B, MAPK8, PIK3CA, TLR2, ARSA, RETN, RLN3, TAX1BP1, IL1B, SIRT2, IFNG, BCL6, SMAD3, ARC, CASP3, PPARG, CSF3R
Column: 7136075.f1.docx-0-Target_symbol
Caption: Supplementary Table 1: association sore of 309 targets associated with diabetic cardiomyopathy in 30 recorded tissues. Supplementary Table 2: thirty-two tissue organs expressed 309 targets and types of pathways  Click here for additional data file

Genes (155): TIMP2, NOS3, NOX4, CYCS, CAST, FGF1, MAPK9, SMAD7, PRCP, TAX1BP1, APOA1, VEGFB, ATF3, SMAD3, INSR, NEB, CASQ2, FGF2, ELN, POSTN, AGTR2, ESRRG, CADM1, TRIM54, FABP4, TLR3, IGF1, ACE, LPL, ST3GAL4, LEPR, CD36, NPPA, PLG, MSC, VDAC1, KLKB1, CCN2, CEBPB, HSPE1, XPR1, PPARA, ANXA1, THBS1, TACR1, PPARG, BCL6, ANG, MAPKAPK2, DUSP1, PNPLA2, ACE2, PRKN, ALDH2, EDNRA, CST3, EDN1, VIP, ENO3, ACOT1, GSDMD, IL6, PHB1, ANGPT1, TNC, TRIM63, ICAM1, VEGFA, AGTR1, GCK, LEP, LIPE, SIRT2, CYP2J2, SIRT3, SLC2A4, UCN, PPARGC1A, GLP1R, CSF3, S1PR1, SERPINE1, KLF4, NFE2L2, FGL2, TIMP4, SLC25A4, DUSP5, ADRB2, MEF2A, CAV3, MMP2, AKT1, GSK3B, DCN, NOD1, CCN1, EGLN3, TLR2, ZBTB16, STK11, IGF2, SRF, GSN, SLC5A1, TTN, MAOA, HSD11B1, PRKD1, NGF, BECN1, PDE5A, STAT3, CORIN, NPR2, CDKN1A, COL1A1, SLC9A1, HSPB3, ROCK2, DAPK2, APOL2, ARSA, KCNH2, PARP1, CPT2, GJA1, KDR, NR3C2, PRDX3, TRIM55, TGFB3, SPIN1, DIRAS3, MTOR, NOS2, RYR2, IL33, RBFOX2, APLN, CPT1B, DDAH2, NPPB, CTSD, SPARC, CCDC47, IRS1, ATP2A2, GPBAR1, DGKZ, PPP5C, TGM2, PINK1, FN1, CCL2
Column: BMRI2020-7136075.nxml--Target_symbol
Caption: from drug and text mining data with overall association scores from 0.004 to 0.177 (**Table 1**)  Association sore of 155 targets associated with diabetic cardiomyopathy in heart tissueOverallTRIM55PPARAMTORIL-6CPT1BCPT2TRIM54NFE2L2HSD11B1FGF1CSF3BECN1CYP2J2ACE2ALDH2GSK3BGSNTLR2PRKNAPLNST3GAL4PPARGCORINTTNANGPRKD1PPARGC1AVEGFAIGF1CD36NOS3APOA1GJA1CASQ2DCNUCNCCN2MMP2POSTNFGF2BCL6TAX1BP1SLC2A4ROCK2NOX4MAPK9IGF2AGTR2LPLINSRANGPT1IL33CAV3ACEPNPLA2ATP2A2GCKDDAH2XPR1VEGFBPDE5AMAPKAPK2HSPE1SIRT2DIRAS3SMAD3DUSP5KLF4RYR2PHBESRRGNEBPRDX3ADRB2SLC9A1TGM2PARP1IRS1VDAC1AKT1MEF2ADUSP1MSCDGKZDAPK2SLC25A4SMAD7NPPACCDC47LIPELEPARSANOS2NR3C2SIRT3PLGSPIN1SERPINE1TACR1RBFOX2FABP4KCNH2CADM1PRCPNOD1ATF3VIPEGLN3FN1EDN1CCL2SLC5A1FGL2MAOAS1PR1STAT3TLR3TRIM63TIMP2NGFNPR2CDKN1ACTSDTHBS1KDRSTK11ENO3GSDMDCYCSKLKB1TIMP4TGFB3ZBTB16COL1A1EDNRACCN1SPARCGLP1RCST3ICAM1ELNTNCPINK1CASTCEBPBACOT1GPBAR1ANXA1APOL2NPPBLEPRSRFHSPB3AGTR1PPP5C

Paper: PMC7397440
